Paper: PMC3314981
Gene lists read by software from the paper's tables and supplementary files (Rummagene). Names were converted to human gene symbols, whatever the organism studied; row order is not kept.

Column: mmc1.pdf-3-Unnamed_2; mmc1.pdf-4-Unnamed_2
Caption: Supplementary webappendix
Genes (23): LPA, ADAMTS7, ANKS1A, ABCG8, MTHFD1L, TRIB1, ABO, TCF21, JCAD, BCAP29, MRAS, IL5, WDR12, LIPA, PHACTR1, MRPS6, PDGFD, PLPP3, PCSK9, CXCL12, MIA3, LDLR, ZC3HC1
